Paper: PMC8821634
Gene lists read by software from the paper's tables and supplementary files (Rummagene). Names were converted to human gene symbols, whatever the organism studied; row order is not kept.

Column: 41467_2022_28252_MOESM4_ESM.xlsx-Supplementary_Data_3-Unnamed_3
Caption: from clinical diagnoses of acne vulgaris by a dermatologist to self-reported disease (Supplementary Data **1**)  Supplementary Data 1–7
Genes (25): MSRA, WNT6, ALG12, IL37, TIMP3, DLG1, PDLIM4, SLC22A5, CSTA, CRELD2, SPPL2A, EDNRA, BORCS5, EXOSC3, IL36RN, MAP3K11, PPP1R12B, FCHO2, RP1L1, SHB, LGR6, IRF1, SEMA4B, SPECC1L, PIM3

Column: 41467_2022_28252_MOESM4_ESM.xlsx-Supplementary_Data_4-Unnamed_4; 41467_2022_28252_MOESM4_ESM.xlsx-Supplementary_Data_4-Unnamed_5
Caption: from clinical diagnoses of acne vulgaris by a dermatologist to self-reported disease (Supplementary Data **1**)  Supplementary Data 1–7
Genes (6): LAMC1, TRPM7, PNPLA3, INAVA, ALG12, SLC22A4

Column: 41467_2022_28252_MOESM4_ESM.xlsx-Supplementary_Data_5-Unnamed_5
Caption: from clinical diagnoses of acne vulgaris by a dermatologist to self-reported disease (Supplementary Data **1**)  Supplementary Data 1–7
Genes (79): MEOX2, PDGFB, EDAR, CARD10, ZNF585B, FRMD6, SPECC1L, SUGCT, MCC, FURIN, FILIP1L, LAMC1, FHDC1, SHB, GNG12, RELA, MAGI3, PAWR, INAVA, SLIT3, GGT5, RERE, FERMT2, IFT172, COL8A1, FGF2, EDNRA, WNT10A, ALDH1A2, PDLIM4, NPHS2, RASSF10, DLG1, SOX7, RGS3, AP5B1, SEMA4B, MAP3K11, PTGFRN, SKIDA1, TSPAN8, ADAMTS18, PCNX3, LAMA5, FST, TNFRSF19, CHRNB1, LGR6, NAV2, PPP1R12B, FARP1, ETS2, PARD6G, TBX15, FGF10, SIPA1L3, MYO1C, TIMP3, CRK, LUZP1, ZBTB4, CDC42BPG, KRTCAP3, TGFB2, MYEOV, MYO10, TCF7L2, DLC1, RHBDF2, BRD1, GLI2, EHBP1, H6PD, PRDM6, OVOL1, JAK1, TBX18, KLF6, GADD45A

Column: 41467_2022_28252_MOESM4_ESM.xlsx-Supplementary_Data_5-Unnamed_6
Caption: from clinical diagnoses of acne vulgaris by a dermatologist to self-reported disease (Supplementary Data **1**)  Supplementary Data 1–7
Genes (78): NAV2, EDNRA, MAP3K11, BRD1, LAMA5, SUGCT, FHDC1, IFT172, PAWR, RGS3, COL8A1, FERMT2, PTGFRN, FST, TGFB2, RHBDF2, H6PD, PDLIM4, DLG1, CHRNB1, GLI2, SLIT3, FURIN, CDC42BPG, FARP1, SPECC1L, PRDM6, TCF7L2, TNFRSF19, RASSF10, LUZP1, FRMD6, RERE, EDAR, PPP1R12B, FGF10, TIMP3, ZBTB4, LGR6, GGT5, PDGFB, MYO1C, GNG12, MYO10, JAK1, ETS2, SKIDA1, TSPAN8, CRK, RELA, PCNX3, MYEOV, EHBP1, NPHS2, SEMA4B, INAVA, OVOL1, LAMC1, ALDH1A2, TBX15, SIPA1L3, MAGI3, KRTCAP3, KLF6, ZNF585B, GADD45A, WNT10A, MEOX2, ADAMTS18, MCC, DLC1, FILIP1L, CARD10, SHB, TBX18, FGF2, SOX7, PARD6G
